Paper: PMC6145927 (part 2 of 5)
Source: Rummagene, which extracts columns of genes from supplementary tables. Genes are given as human symbols even where the study used another organism, and not in the table's order.

Column: 41467_2018_5729_MOESM6_ESM.xlsx-Breast_Phenotype_Genesets-SMID_BREAST_CANCER_BASAL_UP
Caption: selection occurs in the drug-induced differentiation-state enriched DTPs. We performed whole exome sequencing on HCC11**4**  Supplementary Data 3
Genes (631): ACAN, ACP1, ACTA1, ACTG2, ACTL8, ACTN1, ADAM17, ADCY2, ADD2, ADGRG2, ADGRG6, ADM, ADORA2B, AGBL5, AK2, AMD1, ANGPT1, ANGPTL4, ANP32E, ANXA3, APBA2, APOBEC3A, APOBEC3B, AQP5, AQP9, ARHGEF9, ARL4C, ARNT, ARPC4, ART3, ARTN, ASNS, ASPM, ATAD2, ATP11A, ATP13A3, BACE2, BAG2, BARX1, BBOX1, BCL11A, BCL2A1, BIRC5, BMAL2, BOP1, BTG3, BUB1, BYSL, C6orf62, CA6, CA9, CACNA1A, CALB2, CALD1, CALML5, CALR, CALU, CAND2, CAPN6, CBS, CCDC88A, CCKBR, CCL18, CCL2, CCL20, CCL5, CCL7, CCL8, CCN2, CCNA2, CCNB2, CCNE1, CD24, CD38, CD44, CD59, CDC20, CDC25A, CDC42EP1, CDC45, CDC5L, CDCA3, CDCA8, CDH19, CDH2, CDH3, CDK1, CDKAL1, CDKN2A, CDT1, CDYL, CEACAM1, CENPA, CENPE, CENPF, CENPN, CEP170, CEP55, CHAC1, CHAF1A, CHAF1B, CHEK1, CHI3L1, CHI3L2, CHML, CHODL, CHRM3, CHST11, CHST3, CKAP2, CLCN4, CLDN1, CLDN10, CLEC7A, CLIC4, CLIP4, CNN3, COCH, COL11A2, COL2A1, COL4A2, COL9A3, COTL1, COXFA4L2, CP, CRABP1, CRLF1, CRYAB, CSPG4, CSRP2, CTAG2, CTSV, CWH43, CX3CL1, CXADR, CXCL1, CXCL10, CXCL11, CXCL5, CXCL8, CYB5R2, CYP26B1, CYP39A1, DBN1, DCPS, DCX, DDIT4, DDX17, DEFB1, DENND2A, DEPP1, DKC1, DKK1, DLAT, DLGAP5, DLX5, DMRT1, DNAH17, DNAJB4, DNAJC6, DNM3, DRC9, DSC2, DSC3, DSG1, DSG2, DSG3, DUOX1, DUSP9, DYNC1I1, DZIP1, E2F3, ECHDC1, EDN1, EDN2, EGFL6, EGFR, ELF4, ELF5, ELN, ELOVL4, EMC1, EN1, ENO1, EPB41L2, EPHB3, EPHX3, EPRS1, EXO1, EXTL1, FABP5, FABP7, FAM107A, FAM171A1, FANCA, FAT1, FAT2, FBXO31, FERMT1, FGF9, FGFBP1, FLNA, FNDC3B, FNDC4, FOLH1, FOLR1, FOSL1, FOXC1, FOXD1, FOXM1, FSCN1, FUT9, FXYD5, FZD7, FZD9, GABBR2, GABRP, GAL, GALNT12, GALNT14, GART, GATA6, GBP1, GDI2, GGH, GJB3, GJC1, GLDC, GLS, GMDS, GPM6B, GPR161, GPR19, GPR37, GPRC5B, GPSM2, GSTA1, GSTP1, GTSE1, H2BC12L, HACD1, HAPLN1, HBEGF, HELLS, HEPH, HLA-G, HMGA1, HNRNPU, HOMER3, HOXA9, HPSE, HRK, HS3ST1, HSPA4L, HSPA6, HSPB2, HTN1, HYAL1, ICAM1, ID4, IDO1, IFI16, IFIH1, IFNAR2, IFRD1, IGF2BP2, IGF2BP3, IGL, IL12RB2, IL1R2, IL27RA, IL32, ILRUN, IMPA2, INAVA, ING1, IRX4, ISG20, ITGA6, ITGB8, ITM2C, ITPKB, JRKL, KCNG1, KCNK5, KCNN4, KCTD14, KHDRBS3, KIF18B, KIF1A, KIFC1, KIRREL1, KIT, KLF5, KLF6, KLHL24, KLHL7, KLK10, KLK5, KLK6, KLK7, KLK8, KRT14, KRT15, KRT16, KRT17, KRT23, KRT4, KRT5, KRT6A, KRT6B, KRT81, KRT83, L1CAM, LAD1, LALBA, LAMB3, LAMC2, LAMP3, LBR, LCN2, LDHB, LEFTY2, LGALSL, LGR5, LHX2, LMO4, LOX, LRFN4, LRP12, LRP8, LTBP1, LY6D, LYN, LYPD1, MACROH2A2, MAGEA3, MAGEA4, MAGEA6, MAGOH, MALL, MAP2, MAPK8, MARCO, MCM10, MCM2, MCM4, MCM5, MCM7, MCOLN3, MDC1, MDFI, MEAK7, MELK, MET, MFAP2, MFGE8, MIA, MICALL1, MID1, MKI67, MLC1, MLLT10, MLLT11, MMP1, MMP12, MMP14, MMP7, MOB3B, MOCOS, MPZL2, MRAS, MRPS12, MSH6, MSLN, MSN, MT1X, MTAP, MTMR2, MUC16, MYBL1, MYBL2, MYC, MYLK, MYO10, NCALD, NCAM1, NCAN, NCAPH, NDC80, NDRG1, NDRG2, NEFH, NEK2, NES, NFE2L3, NFIB, NFIL3, NFIX, NKX2-5, NMU, NPR3, NPTX2, NR6A1, NRTN, NSD2, NT5DC2, NUDT1, NUDT11, NUP93, NUSAP1, NXN, OCA2, ODAM, ODC1, OGFRL1, ORC1, P3H2, PADI2, PAK1IP1, PAX6, PBK, PCDHB3, PCOLCE2, PCP4, PCSK1N, PDAP1, PDE9A, PDGFRA, PDK1, PDPN, PDXK, PDZK1IP1, PEG10, PEG3, PELI1, PERP, PFKP, PFN2, PGBD5, PHGDH, PHLDA1, PI3, PKP1, PLA2G4A, PLAAT1, PLAGL1, PLCB4, PLCH1, PLEKHB1, PLIN2, PLOD2, PLSCR1, PML, PPM1E, PPP1R14B, PRAME, PRDM13, PRELP, PRG2, PRKCA, PRKD3, PRKX, PROM1, PRRX2, PRSS16, PSAT1, PTGFR, PTGS2, PTK7, PTP4A3, PTPN14, PTPRZ1, PTTG1, PTX3, PVR, PXDN, PYGB, QKI, QPCT, RAB23, RAB6B, RAD21, RAD51AP1, RAD54L, RARRES1, RASA2, RASAL1, RBMS1, RBP1, RCAN1, REG1A, RGS2, RGS20, RIPK4, RMND5A, RND3, ROPN1B, RPL39L, RRAGD, RRAS2, RTP4, RUNX3, RYR1, S100A1, S100A10, S100A2, S100A4, S100A6, S100A8, S100A9, S100B, SCHIP1, SCRG1, SDC2, SERPINB2, SERPINB3, SERPINB5, SERPINH1, SFN, SFRP1, SHCBP1, SHOX2, SIGMAR1, SIK1, SIM1, SIX3, SKP2, SLAMF8, SLC15A1, SLC16A1, SLC25A37, SLC26A2, SLC27A6, SLC2A3, SLC2A6, SLC34A2, SLC43A3, SLC6A14, SLC6A15, SLC7A5, SLPI, SMCO4, SMPDL3B, SNTB1, SOCS3, SOD2, SOSTDC1, SOX10, SOX11, SOX15, SOX9, SPIB, SPP1, SRD5A1, SSRP1, ST3GAL6, ST8SIA1, STEAP1B, STIP1, STXBP6, SUSD5, SYNCRIP, SYNM, TAGLN2, TAP1, TBX19, TCEAL2, TCF7L1, TCP11L1, TDRD12, TEAD4, TFCP2L1, TFDP1, TFF2, THEMIS2, TIMM44, TM4SF1, TMCC2, TMEFF1, TMEM100, TMEM158, TMEM45A, TMSB15A, TMSB15B, TNFRSF11B, TNFRSF21, TNNI2, TOX, TP53, TPM2, TPX2, TRA2B, TREM1, TRIM2, TRIM29, TRIP13, TSN, TSPYL5, TTK, TTLL4, TTYH1, TUBB2B, TUSC3, TXNL4A, TYMS, UBE2E3, UBE2S, UCHL1, UCK2, UGT8, UPP1, VASH2, VEGFA, VGLL1, VLDLR, VNN1, WARS1, WIF1, WNT5B, WNT6, WWTR1, YBX1, YBX3, YES1, YWHAE, YWHAZ, ZIC1, ZNF124, ZNF532, ZNF750

Column: 41467_2018_5729_MOESM6_ESM.xlsx-Breast_Phenotype_Genesets-SMID_BREAST_CANCER_ERBB2_UP
Caption: selection occurs in the drug-induced differentiation-state enriched DTPs. We performed whole exome sequencing on HCC11**4**  Supplementary Data 3
Genes (136): ABCA12, ABCC2, ABCC3, ABCC6, ACE2, ACSL1, AKR1B10, ALCAM, ALDH3B2, ALDH4A1, ANP32A, APOD, AQP3, AR, ASPH, ASS1, ATP2C2, BIK, BLTP2, BRINP3, C2orf72, CAMP, CATSPERB, CD164, CD24, CD46, CDK10, CDK12, CEACAM6, CLCA2, CLIC3, CORO1B, CPD, CRISP2, CRISP3, CYB561, DDC, DUSP6, EFNA3, EIF5A, ELL2, EPYC, ERBB2, FA2H, FAIM2, FASN, FFAR2, FGB, FGG, FUT3, G6PD, GALNT6, GCAT, GGT1, GOT1, GRB7, GSDMB, GSE1, HMGCS2, HPX, IGF2R, IL13RA1, ITGB6, KIAA0319L, KMO, KRT24, KYNU, LAMA4, LBP, LDLR, LPCAT3, LRP1, LRRC31, MAB21L4, MED1, MED24, MMP15, MPHOSPH6, MUC1, NCOA3, NOL3, NQO1, NUDT4, NVL, P4HB, PADI3, PAPSS2, PEX11A, PGAP3, PIP, PLEKHA6, PLPBP, PNMT, PPP1R10, PRMT7, PRODH, PSMD3, QPRT, S100A7, S100A8, S100A9, SCD, SCGB1D2, SCGB2A2, SCNN1A, SEC24D, SERHL2, SLC12A1, SLC2A10, SLC37A1, SLC44A4, SLPI, SNPH, SPTLC2, SQSTM1, SRPK3, SRSF6, STARD3, SUPT6H, TFAP2B, TM7SF2, TMC5, TMED2, TMPRSS2, TRAF4, TRIM3, TRPM4, TRPV6, TSKU, TSPAN1, TSPAN8, UBE2M, UCP2, UGT2B28, WIPF2, WWC2

Column: 41467_2018_5729_MOESM6_ESM.xlsx-Breast_Phenotype_Genesets-SMID_BREAST_CANCER_LUMINAL_A_DN
Caption: selection occurs in the drug-induced differentiation-state enriched DTPs. We performed whole exome sequencing on HCC11**4**  Supplementary Data 3
Genes (18): ANP32E, CCNE1, CDC20, CDC45, CDCA3, CDCA8, CENPN, DKC1, KRT16, LRP8, MYBL2, NCAPH, NDC80, SLC7A5, TOP2A, TPX2, TTLL4, VGLL1

Column: 41467_2018_5729_MOESM6_ESM.xlsx-Breast_Phenotype_Genesets-SMID_BREAST_CANCER_LUMINAL_A_UP
Caption: selection occurs in the drug-induced differentiation-state enriched DTPs. We performed whole exome sequencing on HCC11**4**  Supplementary Data 3
Genes (84): ABCA8, ADH1B, ADIPOQ, ADIRF, ADRA2A, AREG, ASPN, ATP1A2, ATRNL1, BTG2, C1orf21, CCN5, CFD, CHRDL1, CIDEC, CILP, COL14A1, CPA3, CXCL14, CYP4B1, DCPH1, DHRS2, DPT, DUSP1, ELOVL2, ENPP2, ESR1, F13A1, FABP4, FAXDC2, FBLN1, FHL1, FOSB, G0S2, GFRA1, GPD1, HBB, HLF, HMGCS2, HOXB2, HOXB6, IGF1, ITGA7, ITIH5, LAMA2, LAMP5, LEP, LEPR, LIPE, LMOD1, LRRC17, MAOA, MAP3K12, MFAP4, MYB, MYH11, NAT1, NKX3-1, OGN, OMD, PCSK5, PDCD4, PGR, PLIN1, PNMA2, PPARG, PSD3, PTGER3, PTHLH, PTN, RAI2, RBP4, RTN1, RUNX1, SCUBE2, SFRP4, SLC26A3, SPTAN1, STC2, SVEP1, TAT, TIMP4, TNN, ZBTB16

Column: 41467_2018_5729_MOESM6_ESM.xlsx-Breast_Phenotype_Genesets-SMID_BREAST_CANCER_LUMINAL_B_DN
Caption: selection occurs in the drug-induced differentiation-state enriched DTPs. We performed whole exome sequencing on HCC11**4**  Supplementary Data 3
Genes (541): ABCA8, ABCC2, ABCC4, ACADL, ACAP1, ACE2, ACKR1, ACTG2, ADAMDEC1, ADAMTS1, ADCY2, ADD3, ADGRF5, ADGRG2, ADGRG6, ADH1B, ADM, AKR1B10, AKR1C1, AKR1C2, ALDH1A1, ALDH1A3, AMD1, ANGPT1, ANGPTL4, ANK2, ANP32E, ANXA1, ANXA3, APBA2, APOD, APP, AQP1, ARHGAP25, ARL4C, ART3, ASS1, B3GNT3, BACE2, BAG2, BANK1, BBOX1, BCL11A, BCL11B, BCL2A1, BIN1, BIN2, BIRC3, BTN3A2, C1S, C3, C7, CA9, CALB2, CALD1, CALML5, CAPN6, CAV1, CAV2, CCL13, CCL18, CCL19, CCL2, CCL20, CCL21, CCL5, CCN1, CCN2, CCR2, CCR7, CD19, CD1C, CD1E, CD2, CD24, CD247, CD27, CD37, CD38, CD3D, CD3G, CD48, CD52, CD69, CD7, CD79A, CD79B, CD96, CDH3, CDKN1C, CDKN2A, CFI, CH25H, CHAC1, CHI3L1, CHI3L2, CHODL, CHRDL1, CHRM3, CHST3, CHST7, CKAP2, CLCA2, CLCN4, CLDN1, CLDN8, CLEC10A, CLEC4A, CLIC2, CLIC3, CLIC4, COL14A1, COL4A2, COL9A3, CORO1A, COTL1, CR2, CRABP1, CRLF1, CRYAB, CSF2RA, CSGALNACT1, CSRP2, CTSC, CTSW, CX3CL1, CXCL1, CXCL10, CXCL11, CXCL12, CXCL2, CXCL8, CXCL9, CYBA, CYP1B1, CYP26B1, CYP39A1, CYRIA, CYTIP, CYTL1, DCN, DEFB1, DEPP1, DKK1, DLK1, DLX5, DMD, DNAJB4, DNM3, DOCK2, DPT, DSC2, DSC3, DSG3, DST, DTNB, DTX4, DZIP1, EDN1, EDN2, EFEMP1, EGFL6, EGFR, ELF5, ELN, EMCN, EN1, ENPP2, EPB41L2, EXTL1, FABP5, FABP7, FAM107A, FAM171A1, FAS, FAT1, FBLN1, FBLN2, FBLN5, FCER1A, FERMT1, FERMT2, FHL1, FHOD3, FLNA, FMO2, FNDC3B, FNDC4, FOLH1, FOLR1, FOXC1, FRZB, FSCN1, FYN, FZD7, GABBR2, GABRE, GABRP, GAD2, GAL, GALNT12, GALNT3, GBP1, GEM, GIMAP5, GJB3, GLIPR1, GNLY, GPM6B, GPR161, GPR171, GPR18, GPR183, GPR19, GRAMD2B, GRB14, GSDMB, GSTA1, GSTP1, GUCY1A1, GZMA, GZMB, GZMH, GZMK, HACD1, HBB, HLA-DOB, HLA-DQB1, HLA-DRA, HLA-DRB4, HLA-G, HOXA5, HOXA9, HSD17B2, HSPB2, ICAM1, ICAM2, ICOS, ID1, ID4, IDO1, IFI16, IGF1, IGF2BP2, IGF2BP3, IGFBP3, IGL, IKZF1, IL12RB2, IL1R2, IL21R, IL27RA, IL2RG, IL32, IL33, IL6, IL7R, IMPA2, INAVA, IRAG2, ISG20, ITGA6, ITGA7, ITGB7, ITK, ITM2A, ITM2C, JCHAIN, JRKL, KCNG1, KCNK5, KCNN4, KHDRBS3, KIT, KLF5, KLF6, KLK10, KLK5, KLK6, KLK7, KLRB1, KLRK1, KRT14, KRT15, KRT16, KRT17, KRT23, KRT5, KRT6A, KRT6B, KRT7, KRT81, KRT86, KYNU, L1CAM, LAD1, LAMB3, LAMP3, LBP, LBR, LCK, LCN2, LDHB, LEPR, LGALS2, LILRA4, LMO4, LPL, LTB, LTBP1, LTF, LY6D, LY9, LYN, LYVE1, LYZ, MALL, MAP1B, MAP4K1, MAPRE2, MARCO, MCM5, MEAK7, MEOX2, MET, MFAP2, MFAP4, MFGE8, MIA, MICAL3, MICALL1, MID1, MME, MMP1, MMP14, MMP3, MMP7, MPPED2, MPZL2, MRAS, MRC1, MS4A1, MSN, MT1F, MT1M, MT1X, MUC16, MYCN, MYH11, MYLK, MZB1, NCOR2, NDRG1, NDRG2, NES, NFIB, NFIL3, NFKBIL1, NINJ2, NKG7, NKX2-5, NLRP1, NMU, NNMT, NPTX2, NSG1, NUDT11, NUP93, P2RX5, P2RY14, PADI2, PAMR1, PAPSS2, PAX6, PCOLCE2, PDE9A, PDGFRA, PDPN, PDZK1IP1, PECAM1, PELI1, PERP, PFKP, PGBD5, PGRMC1, PHGDH, PI3, PIK3CD, PKP1, PLA2G2A, PLA2G4A, PLAAT1, PLAC8, PLAGL1, PLCH1, PLIN1, PLPP3, PLSCR3, PLTP, PML, POU2AF1, PPP1R16B, PPP1R1A, PRELP, PRKCB, PRKD3, PRKX, PROM1, PROS1, PRRX2, PSAT1, PTCH1, PTGER4, PTGFR, PTGIS, PTGS2, PTK7, PTN, PTP4A3, PTPN22, PTPRC, PTPRCAP, PTPRZ1, PTX3, PVRIG, RAB23, RAC2, RARRES1, RASGRP2, RBMS1, RBP4, RCAN1, RGCC, RGS2, RIPK4, RIPOR2, RND3, ROPN1B, RRAGD, RRAS2, RUNX3, RYR1, S100A1, S100A2, S100A7, S100A8, S100A9, S100B, SAT1, SCRG1, SEL1L3, SELE, SELL, SERPINB5, SERPINE2, SERPING1, SERPINH1, SFN, SFRP1, SFRP4, SH2D1A, SHOX2, SIT1, SLC16A1, SLC25A37, SLC2A3, SLC34A2, SLC43A3, SLC6A14, SLC6A15, SLPI, SMCO4, SNCAIP, SOD2, SOSTDC1, SOX10, SOX11, SPIB, SRD5A1, SRGN, SRPX, ST8SIA1, STAP1, STEAP1B, STK10, STXBP6, SV2B, SVEP1, SYNGR1, SYNM, TAGLN, TAP1, TBX19, TCEAL2, TCF7L1, TCF7L2, TCL1A, TDO2, TET3, TFPI, TIE1, TM4SF1, TMEM100, TMEM158, TMEM45A, TMSB15A, TNC, TNFAIP3, TNFAIP8, TNFRSF11B, TNFRSF17, TNFRSF21, TNFRSF4, TNNI2, TRAF3IP3, TRAT1, TRIM2, TRIM29, TSPAN8, TTLL4, TTYH1, UBE2E3, UGT8, VCAM1, VCAN, VGLL1, VNN1, VNN2, VPREB3, WARS1, WIF1, WLS, WNT6, WTAP, WWTR1, XCL1, YBX1, YBX3, ZAP70, ZIC1, ZNF532

Column: 41467_2018_5729_MOESM6_ESM.xlsx-Breast_Phenotype_Genesets-SMID_BREAST_CANCER_LUMINAL_B_UP
Caption: selection occurs in the drug-induced differentiation-state enriched DTPs. We performed whole exome sequencing on HCC11**4**  Supplementary Data 3
Genes (167): ABAT, ABCA3, ABCC8, ACADSB, ACOX2, AGL, AGR2, AGTR1, ALG8, AMIGO2, ANXA9, ARNT2, ASCL1, B9D1, BAIAP3, BMPR1B, C17orf75, CA12, CACNA1D, CACNA2D2, CACNG4, CAMK2B, CCDC106, CCND1, CEACAM5, CELSR1, CELSR3, CGA, CHGA, CHN2, CLSTN2, CRABP2, CRIP1, CYP2A6, CYP2A7, DACH1, DCAF10, DCPH1, DENND1B, DIO1, DNAI7, DNAJC1, DNAJC12, DNALI1, EEF1A2, ENPP1, EPOR, ERBB4, ESR1, EVL, FAM234B, FBP1, FGFR2, FLRT3, FOXA1, G6PC3, GATA3, GDF15, GFRA1, GLRB, GLS2, GNG13, GP2, GPR162, GREB1, GRIA2, GSTM3, GSTZ1, HDAC11, HEXIM1, HPN, IFT122, IL24, IL6ST, INSM1, ISYNA1, KCNE4, KCNJ3, KCNK15, KCTD3, KDM4B, KIF5C, KRT18, LDLRAD4, MAGI2, MAPT, MCCC2, METRN, MLPH, MRPS30, MSMB, MYT1, NAIP, NAT1, NELL2, NHERF1, NKAIN1, NOVA1, NPIPB3, NPY1R, NUDT6, PCLO, PCSK6, PIERCE1, PIEZO2, PLEKHF2, PPP1R3C, PTGES, PTPRT, PVALB, PYCR3, QDPR, RAB11FIP1, RAB26, RABEP1, RDH16, REPS2, RET, RETREG1, RHBDL1, RSF1, SCCPDH, SCUBE2, SEMA3B, SERPINA3, SERPINA5, SERPINA6, SERPINI1, SIAH2, SLC19A2, SLC1A1, SLC27A2, SLC39A6, SLC6A4, SLC8A2, SMN1, SORD, SPAG16, SPINK4, SREBF1, SSTR2, STC1, STK32B, SYBU, SYT1, SYT17, TBC1D30, TBC1D9, TEDC2, TESMIN, TFF1, TFF3, TJP3, TNNI3, TNNT1, TOX3, TPPP3, TRIM9, TRPA1, TTC12, UGCG, WFDC2, WWP1, YBX2, ZDHHC11, ZMYND10, ZNF652

Column: 41467_2018_5729_MOESM6_ESM.xlsx-Breast_Phenotype_Genesets-SMID_BREAST_CANCER_NORMAL_LIKE_UP
Caption: selection occurs in the drug-induced differentiation-state enriched DTPs. We performed whole exome sequencing on HCC11**4**  Supplementary Data 3
Genes (460): AASS, ABCA6, ABCA8, ABLIM1, ACACB, ACAP1, ACKR1, ACTA2, ACVRL1, ADAM28, ADARB1, ADD3, ADGRF5, ADH1B, AIF1, ALDH1A1, ANGPT2, ANK2, AOAH, AOC3, APLNR, APOBEC3G, AQP1, ARHGAP15, ARHGAP25, ARHGAP4, ARHGAP45, ARID5A, ARL4C, ATP2A3, BAALC, BANK1, BBOX1, BCL11A, BCL11B, BIN1, BIN2, BIRC3, BTK, BTN3A2, BTN3A3, C1R, C1S, C3, C7, CASP1, CASP10, CAV1, CCDC102B, CCDC69, CCDC88A, CCL19, CCL2, CCL21, CCL5, CCR2, CCR6, CCR7, CD180, CD19, CD1C, CD1D, CD1E, CD2, CD22, CD244, CD247, CD27, CD302, CD37, CD38, CD3D, CD3G, CD4, CD40, CD40LG, CD48, CD52, CD6, CD69, CD7, CD72, CD74, CD79A, CD79B, CD8A, CD96, CDKN1C, CDO1, CELF2, CES1, CFH, CFI, CH25H, CHI3L1, CHL1, CHRDL1, CHRNB2, CIITA, CKAP2, CLDN5, CLEC10A, CLEC2B, CLEC3B, CLEC4A, CLIC2, CLU, CMA1, CNN1, COL14A1, COL17A1, COL18A1, CORO1A, COTL1, CPE, CPVL, CR2, CRY2, CRYAB, CSF2RA, CSGALNACT1, CSN3, CTSC, CTSG, CTSW, CXCL12, CXCL13, CXCL2, CXCR5, CYLD, CYP1B1, CYRIA, CYTIP, CYTL1, DCN, DDX28, DEF6, DEPP1, DES, DLK1, DLK2, DMD, DOC2B, DOCK10, DOCK2, DOK2, DPP4, DPT, DST, DTNB, DUX1, EDN3, EFEMP1, ELMO1, EMCN, EMILIN1, ENPP2, EPHA4, EVI2B, EZH1, F10, F13A1, FABP4, FAM107A, FBLN5, FCER1A, FCMR, FCRL2, FHL1, FLI1, FLRT2, FLT3LG, FMNL1, FMO2, FNDC4, FOLR2, FOXN3, FRZB, FXYD1, FYB1, FYN, FZD7, GEM, GGT5, GIMAP4, GIMAP5, GIMAP6, GIT2, GJA4, GLIPR1, GMFG, GMIP, GNG11, GPR171, GPR18, GPR183, GZMA, GZMB, GZMK, GZMM, HBB, HGF, HHEX, HIVEP2, HLA-DOB, HLA-DPA1, HLA-DQB1, HLA-DRA, HLA-DRB1, HOXA5, HOXA7, HOXA9, HSPB2, ICAM2, ICOS, ID1, ID3, ID4, IFI16, IGF1, IGL, IL18R1, IL1R1, IL1R2, IL21R, IL27RA, IL2RG, IL33, IL6, IL6R, IL7, IL7R, IRAG2, IRF8, ISG20, ITGA4, ITGA7, ITGAL, ITGB7, ITIH5, ITK, ITM2A, ITM2C, JCHAIN, KANK3, KCND3, KCTD12, KCTD7, KIT, KLK7, KLRB1, KLRK1, KRI1, KRT14, KRT5, LAMA2, LAMA4, LAMC3, LAMP3, LCK, LCP2, LDHB, LEF1, LEPR, LGALS2, LGALSL, LHFPL6, LILRA4, LILRB3, LIME1, LMOD1, LPCAT4, LPL, LRCH4, LRRN3, LST1, LTB, LY75, LY9, LY96, LYL1, LYN, LYVE1, LYZ, LZTS1, MALL, MAP4K1, MAP7D3, MAPRE2, MAST3, MATK, MATN2, MBP, MEF2C, MEOX1, MEOX2, MET, MFAP4, MGAT3, MME, MRC1, MS4A1, MS4A6A, MT1M, MTRF1, MYH11, MYLK, MZB1, NAP1L2, NCF4, NCOR2, NCR3, NFAT5, NKG7, NLRP1, NLRP3, NPIPB3, NPR1, NPR2, NR3C2, NRIP2, NRXN1, NRXN2, NSG1, NT5E, NTRK2, ODAM, OPRPN, OXTR, P2RX5, P2RY14, P3H2, PACRG, PALMD, PAX5, PCSK5, PDE2A, PDGFD, PDGFRA, PECAM1, PELI2, PIK3CD, PIK3R1, PLA2G2A, PLAC8, PLCB2, PLCL2, PLEKHO1, PLPP3, PLTP, PNOC, POU2AF1, POU6F1, PPP1R16B, PPP2R1B, PPP3CC, PRF1, PRKCB, PRKCQ, PROS1, PTGDS, PTGER4, PTN, PTPN22, PTPRC, PTPRCAP, PVRIG, RAC2, RASA4, RASGRP2, RASGRP3, RBMS1, RELN, RGS5, RIPOR2, RNASE6, RNF125, ROBO3, RSU1, RUBCNL, RUNX1T1, RUNX3, S100B, SATB1, SBNO1, SEL1L3, SELE, SELENOP, SELL, SERPING1, SFRP1, SH2D1A, SIGLEC1, SIT1, SKAP2, SLA, SLC12A4, SLC16A7, SLC6A14, SLCO3A1, SLIT3, SNCAIP, SNX1, SORBS1, SOSTDC1, SP110, SP140, SPARCL1, SPIB, SPINK5, SPRY2, SRGN, SRPX, ST3GAL2, ST6GAL1, STAG3, STAP1, STK10, SVEP1, SYNE1, SYNE3, SYNM, TARP, TCF4, TCL1A, TEP1, TESC, TESPA1, TF, TFPI, TGFBR3, THBD, THEMIS2, TIE1, TLE4, TMOD1, TNFAIP8, TNFRSF17, TNFRSF1B, TNFRSF25, TNXB, TP63, TRAF3IP3, TRAT1, TSPAN7, TXNIP, VAMP1, VAMP5, VASH1, VCAM1, VEGFD, VILL, VNN2, VPREB3, WIF1, WIPF1, XCL1, ZAP70, ZBP1, ZEB1

Column: 41467_2018_5729_MOESM6_ESM.xlsx-Breast_Phenotype_Genesets-Hallmark_Apoptosis
Caption: selection occurs in the drug-induced differentiation-state enriched DTPs. We performed whole exome sequencing on HCC11**4**  Supplementary Data 3
Genes (161): ADD1, AIFM3, ANKH, ANXA1, APP, ATF3, AVPR1A, BAX, BCAP31, BCL10, BCL2L1, BCL2L10, BCL2L11, BCL2L2, BGN, BID, BIK, BIRC3, BMF, BMP2, BNIP3L, BRCA1, BTG2, BTG3, CASP1, CASP2, CASP3, CASP4, CASP6, CASP7, CASP8, CASP9, CAV1, CCNA1, CCND1, CCND2, CD14, CD2, CD38, CD44, CD69, CDC25B, CDK2, CDKN1A, CDKN1B, CFLAR, CLU, CREBBP, CTH, CTNNB1, CYLD, DAP, DAP3, DCN, DDIT3, DFFA, DIABLO, DNAJA1, DNAJC3, DNM1L, DPYD, EBP, EGR3, EMP1, ENO2, ERBB2, ERBB3, EREG, ETF1, F2, F2R, FAS, FASLG, FDXR, FEZ1, GADD45A, GADD45B, GCH1, GNA15, GPX1, GPX3, GPX4, GSN, GSR, GSTM1, GUCY2D, H1-0, HGF, HMGB2, HMOX1, HSPB1, IER3, IFITM3, IFNB1, IFNGR1, IGF2R, IGFBP6, IL18, IL1A, IL1B, IL6, IRF1, ISG20, JUN, KRT18, LEF1, LGALS3, LMNA, LUM, MADD, MCL1, MGMT, MMP2, NEDD9, NEFH, PAK1, PDCD4, PDGFRB, PEA15, PLAT, PLCB2, PLPPR4, PMAIP1, PPP2R5B, PPP3R1, PPT1, PRF1, PSEN1, PSEN2, PTK2, RARA, RELA, RETSAT, RHOB, RHOT2, RNASEL, ROCK1, SAT1, SATB1, SC5D, SLC20A1, SMAD7, SOD1, SOD2, SPTAN1, SQSTM1, TAP1, TGFB2, TGFBR3, TIMP1, TIMP2, TIMP3, TNF, TNFRSF12A, TNFSF10, TOP2A, TSPO, TXNIP, VDAC2, WEE1, XIAP

Column: 41467_2018_5729_MOESM6_ESM.xlsx-Breast_Phenotype_Genesets-BIOCARTA_Death_Pathway
Caption: selection occurs in the drug-induced differentiation-state enriched DTPs. We performed whole exome sequencing on HCC11**4**  Supplementary Data 3
Genes (33): APAF1, BCL2, BID, BIRC2, BIRC3, CASP10, CASP3, CASP6, CASP7, CASP8, CASP9, CFLAR, CHUK, CYCS, DFFA, DFFB, FADD, GAS2, LMNA, MAP3K14, NFKB1, NFKBIA, RELA, RIPK1, SPTAN1, TNFRSF10A, TNFRSF10B, TNFRSF25, TNFSF10, TNFSF12, TRADD, TRAF2, XIAP

Column: 41467_2018_5729_MOESM6_ESM.xlsx-Breast_Phenotype_Genesets-Inctrinsic_UNC337_Proliferatiion_Gene_Cluster
Caption: selection occurs in the drug-induced differentiation-state enriched DTPs. We performed whole exome sequencing on HCC11**4**  Supplementary Data 3
Genes (40): ANLN, ASPM, ATAD2, AURKA, BUB1, CCNB2, CDCA5, CDK1, CDKN3, CDT1, CENPA, CENPE, CENPF, CENPM, CENPU, EXO1, EZH2, H2AZ1, LCORL, MAD2L1, MND1, MTFR2, MYBL2, NDC80, NEK2, NUF2, PBK, PCLAF, PRC1, RACGAP1, RAD51, RAD54L, RRM2, SPAG5, STMN1, TK1, TOP2A, TTK, TYMS, UBE2T

Column: 41467_2018_5729_MOESM6_ESM.xlsx-Breast_Phenotype_Genesets-Liu_Breast_Cancer_Cell_Cycle
Caption: selection occurs in the drug-induced differentiation-state enriched DTPs. We performed whole exome sequencing on HCC11**4**  Supplementary Data 3
Genes (113): ABL1, ACTB, ANAPC2, ANAPC4, ANAPC5, ATM, ATR, B2M, BAX, BCCIP, BCL2, BIRC5, BRCA1, BRCA2, CCNA1, CCNA2, CCNB1, CCNB2, CCNC, CCND1, CCND2, CCND3, CCNE1, CCNE2, CCNF, CCNG1, CCNG2, CCNH, CCNT1, CCNT2, CDC16, CDC20, CDC25A, CDC25C, CDC34, CDC37, CDC45, CDC6, CDC7, CDK2, CDK4, CDK5R1, CDK5R2, CDK5RAP1, CDK5RAP3, CDK6, CDK7, CDK8, CDKN1A, CDKN1B, CDKN1C, CDKN2A, CDKN2B, CDKN2C, CDKN2D, CDKN3, CHEK1, CHEK2, CKS1B, CKS2, CUL1, CUL2, CUL3, CUL4A, CUL5, DDX11, DNM2, E2F1, E2F2, E2F3, E2F4, E2F5, E2F6, GADD45A, GAPDH, GTF2H1, GTSE1, HERC5, HUS1, KNTC1, KPNA2, MAD2L1, MAD2L2, MCM2, MCM3, MCM4, MCM5, MCM6, MCM7, MKI67, MNAT1, MRE11, PCNA, PKMYT1, RAD1, RAD17, RAD50, RAD51, RAD9A, RB1, RBBP8, RBL1, RBL2, RGCC, RPA3, RPS27A, SERTAD1, SKP2, SUMO1, TFDP1, TFDP2, TP53, UBA1

Column: 41467_2018_5729_MOESM6_ESM.xlsx-Breast_Phenotype_Genesets-Benporath_Proliferation
Caption: selection occurs in the drug-induced differentiation-state enriched DTPs. We performed whole exome sequencing on HCC11**4**  Supplementary Data 3
Genes (145): A1BG, A2M, AGFG1, ANKRD27, ANLN, APOBEC3B, ARF1, ASF1A, ASPM, ATAD2, AURKA, AVL9, BIRC5, BUB1, CCNB2, CDC123, CDCA5, CDCA7, CDK1, CDKN3, CDT1, CEBPG, CENPA, CENPE, CENPF, CENPM, CENPN, CENPU, CHAF1B, CKS1B, CKS2, CMC2, CMSS1, CNIH4, COX5A, CSE1L, CSNK1G1, CSTB, CTPS1, CTSV, CYRIB, DAP3, DBF4, DCUN1D5, DEK, DESI2, DTL, DTYMK, EMC8, EXO1, EZH2, FAM3C, FANCA, FANCE, FIRRM, GART, GDI2, GGCT, GINS3, GNB4, GPSM2, GTPBP4, H2AZ1, H2AZ2, HDAC2, HIKESHI, HSPA14, IDH2, ILF2, KDELR2, KNSTRN, KPNA2, LBR, LGALS8, LRP8, MAD2L1, MAGOHB, MARCO, MCM2, MCM3, MND1, MRPL9, MSH2, MTFR2, MYBL2, NCAPG, NCS1, NDC80, NDUFB5, NEK2, NFE2L3, NMI, NUDT5, NUF2, PARP1, PBK, PCNA, PDCD10, PDCD5, PDSS1, PFDN2, PKMYT1, PLAAT1, PPIL1, PRC1, PRIM2, PROSER1, PRPF18, PSMA3, PSMB4, PTS, PTTG1, PURB, RACGAP1, RAD51, RAD51AP1, RAD54L, RANBP1, RBM8A, RDX, RFC4, RIT1, RRAGD, RRM2, S100A11, S100A9, SLC25A5, SMAD2, SNRPD1, SNRPG, SPAG5, SRPK1, STMN1, SUV39H2, TFRC, TMEM14A, TMSB10, TOP2A, TP53BP2, TTK, TYMS, UBE2T, UGGT1, UTP25, WDR26

Column: 41467_2018_5729_MOESM6_ESM.xlsx-Breast_Phenotype_Genesets-CHARAFE_BREAST_CANCER_BASAL_VS_MESENCHYMAL_DN
Caption: selection occurs in the drug-induced differentiation-state enriched DTPs. We performed whole exome sequencing on HCC11**4**  Supplementary Data 3
Genes (50): ADAMTS12, AK5, ALPK2, APLP1, ARHGAP17, ARHGEF40, ARNT2, BCAT1, BDNF, CD99, CIBAR1, CMTM3, CNKSR3, COL6A2, DPY19L1, EDIL3, FAM171A1, FLNC, FZD2, GFPT2, GNG11, GRB10, GRK5, GULP1, IL11, KIF3C, KLF2, LOXL2, MAP1B, MB21D2, MMP16, NUAK1, PFKP, PNMA2, RBM24, RGS7, RNF182, SCG2, SEMA3A, SH2B3, SHOX2, STRADB, TNIP1, TRAF3, TRIO, TTC28, TUBB2A, UTRN, ZCCHC24, ZEB1

Column: 41467_2018_5729_MOESM6_ESM.xlsx-Breast_Phenotype_Genesets-CHARAFE_BREAST_CANCER_BASAL_VS_MESENCHYMAL_UP
Caption: selection occurs in the drug-induced differentiation-state enriched DTPs. We performed whole exome sequencing on HCC11**4**  Supplementary Data 3
Genes (117): ACSL1, ADGRF1, AKR1B10, APRT, ATP1A1, BLNK, BSPRY, C1orf116, C6orf132, CBLC, CCNL1, CD24, CDC50B, CDH1, CDH3, CDS1, CLCA2, COX5B, DMAC1, DMKN, DRAM2, DSG3, DUSP16, EHF, ELF1, ELF3, ELMO3, EMC10, ENTPD2, EPB41L4A, EPHA1, EPN3, ESRP1, ESRP2, F11R, FGFBP1, FOSB, FXYD3, GAREM1, GJB3, GRAMD2A, GRHL2, GSN, HOOK2, IRF6, ITGB6, ITPA, KCNK1, KIAA0040, KLK5, KLK6, KRT15, KRT16, KRT5, LAD1, LCN2, LIMK2, LITAF, MACC1, MAF, MAL2, MARVELD2, MBNL3, MPP7, MPZL3, MUC1, MYO5B, NHSL3, OSER1, OVOL1, OVOL2, PDZK1IP1, PKP3, PPL, PPP1R14C, PROM2, PRR15L, PRRG4, PRSS8, PTPN6, RAB25, RBL2, RHOD, RNF144B, RNF39, RNF43, RTKN, S100A14, S100A8, S100P, SCNN1A, SERPINA3, SERPINB5, SETD6, SH2D3A, SH3YL1, SKIC8, SLC11A2, SLC49A4, SLPI, SPINT1, SPINT2, SSH3, ST14, STEAP4, SUSD6, SYTL1, TACSTD2, TC2N, TLCD1, TMEM134, TMEM87A, TRIM29, TSC22D3, TSTD1, ZFP36, ZNF165

Column: 41467_2018_5729_MOESM6_ESM.xlsx-Breast_Phenotype_Genesets-CHARAFE_BREAST_CANCER_LUMINAL_VS_BASAL_DN
Caption: selection occurs in the drug-induced differentiation-state enriched DTPs. We performed whole exome sequencing on HCC11**4**  Supplementary Data 3
Genes (441): ABCD3, ACTN1, ADA, ADD3, ADM, ADORA2B, ADRB2, AGPS, AKR1B1, AKR1B10, AKR1C1, AKR1C2, AKR1C3, AKT3, ALDH1A3, ALDH3A2, AMD1, ANKH, ANKRD33B, ANTXR1, ANXA1, ANXA2, ANXA3, ANXA4, APOL6, ARAP3, ARHGAP23, ARHGAP5, ARHGEF28, ARPC2, ASXL1, ATP10D, ATP1A1, ATP1B3, AXL, B2M, B3GNT5, BICC1, BICD2, BIN1, BIRC3, BMAL2, BMP1, BNC1, BTG3, BTN3A2, C1R, C1S, C3, CALD1, CAMTA1, CARD6, CASP1, CASP4, CAV1, CAV2, CAVIN1, CAVIN3, CBR1, CCDC28A, CCDC80, CCDC82, CCDC88A, CCDC9B, CCNA1, CCNYL1, CD109, CD14, CD44, CD58, CD59, CDC42EP3, CDC50A, CDCP1, CDH13, CDH3, CDK6, CEBPD, CFB, CFI, CFL2, CFLAR, CHMP1B, CHST3, CIBAR1, CLIC4, CLIP4, CLMP, CMPK1, COL4A1, COL4A2, COL8A1, COPS8, CORO1C, COTL1, CRIPT, CRK, CRYAB, CSNK2A2, CTSC, CXCL1, CXCL2, CXCL3, CYB5R3, CYBRD1, CYLD, DCBLD1, DCBLD2, DCTD, DEPP1, DGKA, DIPK1A, DMD, DNAJB4, DOCK5, DPYD, DSC3, DSE, DSG2, DSG3, DST, DUOX1, EGFR, EHBP1, ELK3, ELL2, EMP1, EMP3, EPHA2, ERAP2, EREG, ESYT2, ETF1, ETS1, ETS2, EVA1A, EVA1C, EXT1, F2RL1, F3, FAM171A1, FAP, FAS, FBLIM1, FDFT1, FERMT1, FGF2, FGFBP1, FHL1, FKBP1A, FMNL2, FNDC3B, FOSL1, FOXQ1, FRMD6, FSCN1, FST, FSTL1, FXYD5, FZD6, GABRE, GALNT2, GART, GAS1, GBP1, GBP3, GFOD1, GJB3, GJC1, GLIPR1, GM2A, GNA15, GNAI1, GNAL, GNG12, GPM6B, GPSM2, GPX1, GPX8, GSTP1, GTF2B, HIF1A, HLA-E, HMGA2, HOXA1, HOXA3, HOXA5, HP1BP3, HRCT1, HRH1, HSD17B11, HTRA1, ICAM1, IFI16, IFI27, IFI44, IFIT3, IFNGR1, IGF2BP2, IGF2BP3, IGFBP6, IGFBP7, IL15, IL18, IL1A, IL1RAP, IL20RB, IL7R, INHBA, INPP1, IRS2, IRX1, ITGA3, ITGA6, ITGB1, ITGB8, ITM2C, ITPRID2, JAG1, KIF1B, KIRREL1, KLF5, KLHL29, KLK10, KLK5, KPNA1, KRT14, KRT15, KRT16, KRT17, KRT5, KRT6A, KRT6B, LAMA3, LAMB3, LAMC1, LAMC2, LARP6, LBH, LIPG, LOX, LOXL2, LUZP1, LY6K, LYN, MAML2, MAP4K4, MAP7D3, MBNL1, MBNL2, MBP, MDFIC, MDH1, MET, MFGE8, MICALL1, MMADHC, MME, MMP14, MPZL1, MSN, MT1E, MT1F, MT1G, MT1H, MT1HL1, MT1X, MT2A, MTMR2, MYL12A, MYO1B, MYO1E, NAB1, NABP1, NAMPT, NAV2, NCK1, NDEL1, NDFIP2, NFAT5, NFE2L2, NMI, NNMT, NOB1, NR3C1, NRP1, NSFL1C, NT5E, NUDT15, NUP50, NXN, OGFRL1, ORMDL1, OSBPL3, OSBPL9, OSMR, P3H2, PARP4, PDGFC, PDP1, PDZK1IP1, PELO, PERP, PGM2, PHLDA1, PHLDB2, PI3, PIK3CD, PKN2, PKP2, PLA2G4A, PLAT, PLAU, PLS3, PLSCR1, PM20D2, PNLIPRP3, PPP1R14C, PPP4R1, PRKD3, PRNP, PRSS12, PSAT1, PSMB8, PSMB9, PTGS2, PTK7, PTPN2, PTPRM, PXDC1, RAC2, RALB, RALBP1, RBFOX2, RBM7, RBMS1, RBMS3, RETSAT, REXO2, RFLNB, RGCC, RGL1, RGS2, RGS20, RIOK3, RIPK4, RND3, RNF145, RRAS2, RUNX3, S100A10, S100A2, SACK1A, SACK1D, SAMD9, SCHIP1, SCPEP1, SEL1L3, SERPINB2, SERPINB5, SERPINE2, SFN, SFRP1, SGK1, SH3D19, SH3GLB1, SH3KBP1, SIRPA, SKAP2, SLC16A1, SLC1A3, SLC25A37, SLC49A4, SLC6A15, SLC9A6, SLPI, SMAD3, SMCHD1, SNAI2, SNX7, SOAT1, SOX7, SP100, SPATS2L, SPRY2, SPTBN1, SPX, SRI, SRPX, SRPX2, STAMBPL1, STAT3, STAT4, STING1, STK17A, SVIL, TAP2, TAX1BP3, TBC1D1, TBPL1, TCEAL9, TGFA, TGFBI, TGFBR2, TKT, TLE4, TLR2, TM2D1, TMED5, TMEM154, TMEM245, TNFAIP3, TNFAIP8, TNFRSF10D, TOX2, TP63, TRIM22, TRIM29, TRIP10, TRMT6, TUBA4A, TUBB6, TWIST2, TWSG1, UBASH3B, UBE2E3, UPP1, VAMP3, VSNL1, WDR1, WLS, WWTR1, YAP1, YBX1, YBX3, YES1, ZBTB16, ZBTB38, ZC3H12C, ZDHHC2, ZMYM6

Column: 41467_2018_5729_MOESM6_ESM.xlsx-Breast_Phenotype_Genesets-CHARAFE_BREAST_CANCER_LUMINAL_VS_BASAL_UP
Caption: selection occurs in the drug-induced differentiation-state enriched DTPs. We performed whole exome sequencing on HCC11**4**  Supplementary Data 3
Genes (364): ABCA3, ABCG1, ABHD11, ABHD12, ACVR1B, ADCY6, ADGRB2, AFF3, AGR2, ANKRD13D, ANKRD30A, ANXA6, ANXA9, API5, AR, ARF3, ARFGEF3, ARFIP2, ARHGEF26, ARID2, ARRB1, ASB8, ASH1L, ASTN2, ATP2C2, ATP6AP1, ATP6V0E2, ATP8B1, ATXN7L3B, AVL9, BAZ2A, BCAS1, BCOR, BLNK, BPTF, C14orf132, C17orf58, C9orf152, CA12, CACFD1, CACNA1D, CACNA2D2, CACNB3, CACNG4, CACYBP, CADM1, CAMSAP3, CANT1, CAPN9, CCDC117, CCND1, CDC42SE1, CEP350, CERS2, CERS6, CFD, CHN2, CHTOP, CIRBP, CISH, CLSTN2, CRACD, CREB3L1, CREB3L4, CRNKL1, CSNK1D, CSRNP2, CTNND2, CTXN1, CXXC5, CYB561, CYBC1, DAAM1, DACH1, DDAH2, DDX42, DEGS2, DENND1A, DENND4B, DEPTOR, DHRS13, DIP2C, DLG3, DNAJA4, DNAJC1, DNALI1, DOP1B, DUSP8, EFR3B, EIF3B, ELAPOR1, ELOVL2, EMP2, ENPP1, ENTR1, EPN3, EPS8L1, ERBB3, ERGIC1, ESR1, ESRP2, ETNK2, EVL, F7, FAM110B, FAM234B, FBRSL1, FGFR4, FKBP4, FOXA1, FRMD4A, FRS2, FUS, FZD4, GALNT6, GAMT, GARNL3, GART, GATA3, GGA1, GGA3, GNA12, GOLT1A, GPD1L, GPR160, GPRC5C, GRAMD4, GSE1, GSPT1, GTF3C1, HECTD4, HEXD, HID1, HIP1R, HK2, HMG20B, HMGCS2, HNRNPA2B1, HPN, HPX, ICA1, INHBB, INPP5J, INTS15, INTS3, IQCE, IQSEC1, IRGQ, ISG20, IVD, KAT6B, KATNIP, KCTD15, KDM4B, KDM7A, KIAA0040, KIAA0232, KIF12, KIFC2, KLF2, KLHDC9, KLHL22, KLRG2, KRT19, LARGE1, LARP4B, LCOR, LFNG, LLGL2, LMCD1, LNX1, LONRF2, LRP3, LRRN1, LUC7L3, LZTR1, MACO1, MAGED2, MAPK9, MAPT, MB21D2, MCCC2, MDM4, MEGF9, MGAT4A, MGRN1, MIF4GD, MLPH, MTCL2, MTERF2, MXRA8, MYB, MYCN, MYEF2, MYO5B, MYO6, NACA, NBPF1, NDUFS8, NECTIN2, NHERF1, NKAIN1, NLK, NME3, NPDC1, NUCB2, NUDT4, ONECUT2, P4HTM, PATZ1, PBX1, PCBP2, PCK2, PCP4, PGCKA1, PGGT1B, PGR, PI4KA, PLA2G12A, PLCXD1, PLEKHH1, PLXNA3, POGZ, POLE, POMT1, PPP1R16A, PPP2R2C, PREX1, PRLR, PRR14, PRRC2C, PRRT2, PRRT3, PTPRF, PYCR1, RAB11FIP3, RAB17, RAB3D, RAB40C, RABEP2, RALGAPA1, RALGPS1, RBAK, RDH13, REEP5, RGL2, RHBDF1, RHOB, RHOH, RHPN1, RIIAD1, RIPOR3, RND1, RNF103, RSAD1, RSPH1, RUBCN, RUSC1, SBK1, SCUBE2, SCYL3, SEC16A, SECISBP2, SERF2, SFI1, SFMBT2, SH3GLB2, SHANK2, SHTN1, SIDT1, SIDT2, SLC16A6, SLC1A4, SLC24A3, SLC25A29, SLC25A44, SLC26A11, SLC2A10, SLC35A1, SLC37A1, SLC38A1, SLC38A10, SLC44A4, SLC4A8, SLC7A8, SMARCC2, SNED1, SNX27, SOX12, SOX13, SPATA2L, SPDEF, SPMIP5, SPTLC2, SRRM2, STARD10, STRADA, STRBP, SYCP2, SYNE4, SYNGR2, TADA2B, TAPT1, TBC1D16, TBC1D30, TBL1X, TBX3, TC2N, TCAF1, TENT5C, TESK1, TFF1, TFF3, TGFB3, TGIF2, THSD4, THUMPD1, TJP3, TLE3, TMBIM6, TMEM150C, TMEM184A, TMEM229B, TMEM268, TMEM80, TNIP1, TNRC18, TOB1, TOMM70, TRAPPC9, TRIL, TRIM3, TRPS1, TSPAN13, TSPAN15, TTC3, TTC39A, TTC9, UAP1L1, UBN1, ULK1, USP3, USP42, USP7, VIPR1, VPS37C, VPS72, WFS1, XBP1, ZBTB42, ZFTRAF1, ZFYVE16, ZMIZ1, ZNF12, ZNF24, ZNF296, ZNF398, ZNF444, ZNF467, ZNF703, ZNF704, ZNF74, ZNF84, ZSWIM8
